Paper: PMC11493133
Gene lists read by software from the paper's tables and supplementary files (Rummagene). Names were converted to human gene symbols, whatever the organism studied; row order is not kept.

Column: RA-014-D4RA03916E.nxml--Compounds; RA-014-D4RA03916E-s001.pdf-22-Compounds; RA-014-D4RA03916E-s001.pdf-26-Unnamed_0
Genes (6): MT-ND1, MT-ND2, MT-ND3, MT-ND4, MT-ND5, MT-ND6

Column: RA-014-D4RA03916E-s001.pdf-24-Unnamed_0
Genes (5): MT-ND2, MT-ND3, MT-ND4, MT-ND5, MT-ND6
